Source: Rummagene, which extracts columns of genes from supplementary tables. Genes are given as human symbols even where the study used another organism, and not in the table's order.

Genes (78): AMT, ARIH2, AURKB, BRWD1, BTBD18, BTN3A2, CCDC51, CCDC71, CDC25A, CELSR3, CIMIP7, CLP1, CNTF, COL7A1, CTNND1, DALRD3, DPM3, EFNA1, EFNA3, FES, FURIN, GLT8D1, HCN1, IHO1, IMPDH2, IP6K2, ITIH4, KLHDC8B, KRTCAP2, LAMB2, MAP4, MED19, MLLT3, MRPS30, MUC1, MUSTN1, NCKIPSD, NDUFAF3, NEK4, NR5A1, OR10W1, OR5B21, P4HTM, PLXNB1, PRKAR2A, PRSS16, PSMG1, QARS1, QRICH1, SELENOH, SFMBT1, SLC25A20, SLC26A6, SLC43A1, SLC50A1, SPCS1, STIMATE, STIMATE-MUSTN1, TDRD10, THBS3, TMEM107, TMEM161B, TMEM165, TMX2, TRIM46, UBE2Q1, UNC5D, UQCRC1, USP19, VAMP2, WDR6, YPEL4, ZDHHC5, ZNF184, ZNF589, ZSCAN23, ZSCAN31, ZSCAN9
Column: media-1.xlsx-S5_Bonferroni_significant-ENSG; media-1.xlsx-S5_Bonferroni_significant-SYMBOL

Paper: PMC10942538
